Paper: PMC9632272
Gene lists read by software from the paper's tables and supplementary files (Rummagene). Names were converted to human gene symbols, whatever the organism studied; row order is not kept.

Column: Table1.DOCX-3-Gene
Caption: Click here for additional data file
Genes (9): CD209, CD36, MARCO, MSR1, NOD2, SCARB1, TLR1, TLR7, TLR9

Column: Table1.DOCX-4-Gene
Caption: Click here for additional data file
Genes (21): GAL3ST2, GBP2, HEATR3, HMCN1, IFNGR1, IFNW1, IL12B, IL12RB1, IL23R, JAK1, LRP1B, PPP1R9B, RBMXL3, RNF123, SIGLEC6, SRPX2, STAT1, TTN, TYK2, ZCWPW1, ZNFX1

Column: Table1.DOCX-5-Gene
Caption: Click here for additional data file
Genes (32): CYBB, GAL3ST2, GBP2, H2BW2, HEATR3, HMCN1, IFNG, IFNGR2, IFNW1, IKBKG, IL12B, IL12RB1, IL12RB2, IL23R, IRF8, ISG15, JAK1, LRP1B, PPP1R9B, RBMXL3, RNF123, RORC, SIGLEC6, SPPL2A, SRPX2, STAT1, TBX21, TTN, TYK2, USP18, ZCWPW1, ZNFX1

Column: Table1.DOCX-6-Gene
Caption: Click here for additional data file
Genes (34): CYBB, GAL3ST2, GBP2, H2BW2, HEATR3, HMCN1, IFNG, IFNGR1, IFNGR2, IFNW1, IKBKG, IL12B, IL12RB1, IL12RB2, IL23R, IRF8, ISG15, JAK1, KDM6A, LRP1B, PPP1R9B, RBMXL3, RNF123, RORC, SIGLEC6, SPPL2A, SRPX2, STAT1, TBX21, TTN, TYK2, USP18, ZCWPW1, ZNFX1
